Paper: PMC5526669
Gene lists read by software from the paper's tables and supplementary files (Rummagene). Names were converted to human gene symbols, whatever the organism studied; row order is not kept.

Column: elife-28862-supp2.docx-0-Human_Gene
Caption: Lysosomal storage disorders investigated in this study, their corresponding human genes and the C.elegans homologues.DOI: http://dx.doi.org/10.7554/eLife.28862.024
Genes (9): ARSB, NPC1, PPT1, CLN3, CLCN7, SMPD1, MANBA, GBA1, MAN2B1
